Paper: PMC4425562
Source: Rummagene, which extracts columns of genes from supplementary tables. Genes are given as human symbols even where the study used another organism, and not in the table's order.

Column: pone.0126555.s012.xlsx-Hoja1-Unnamed_1
Caption: metabolism, were also over-expressed and were included in the Top200 more differentially expressed genes (**S8 Table**)  Top200 gene-signature from mutated low-risk MDS patients respect to non-mutated low-risk MDS cases.(XLSX)  Click here for additional data file
Genes (196): PPP2R5B, ARG2, HK1, SSR4, SFXN3, RIPK4, ASGR2, MED25, VARS2, HBQ1, SNX22, HECTD3, BRCA1, KLHL36, ERFE, AKAP19, RPS6KB2, PSMB8, SLC11A2, PLEK2, TFEC, RILP, GKN2, NEK2, MRPS9, CKAP5, RPL31, PBK, TTI1, CD1D, ARMH1, CCDC167, ATP6V1D, NR1H2, CA2, CCNA2, SOAT1, RAB6B, NXPE3, H4C5, WNK1, DNAJA2, GRB10, RHD, RIN2, CCNB1, ABHD5, GOT1, AARS1, XPO7, CCNE1, MKI67, CDC16, CRB1, SLC25A37, CRTAP, RHBDD1, H1-2, STING1, NCS1, KIF26A, SLC5A10, GATA1, KMT5A, KNSTRN, BIRC5, UFSP2, RNASE3, RAB34, PCCB, NSMCE2, HTRA2, MARCHF3, RECQL, AQP1, TMEM263, MAGEF1, CTNNA1, TCEAL1, HINT2, PGF, VBP1, EML3, ABCG2, SARS1, GUK1, ZDHHC6, NATD1, MS4A6A, TPX2, PCK2, IARS1, CBFB, CENPE, PLAGL1, SLC2A1, TOP2B, CTTN, HAGH, AEN, TMEM86B, SLC16A1, ATP8A1, BEX3, RND3, MYH10, UBAC1, ZNF362, RRM1, RUNDC3A, CLIC4, CAPRIN2, TRH, GARS1, GLUD1, AURKA, ADO, SLC30A10, ASNS, NACC2, PLPP4, BACE2, CREB1, TCEAL4, ATG4A, HGSNAT, OPTN, VILL, KIF4A, MTHFD2, SLC1A4, PKDCC, PRKD3, TCEAL3, ACHE, TCEAL8, UBXN6, ELOF1, SAP30L, GJA1, PXYLP1, CHAC1, H4C1, SNX24, FKBPL, ALAD, H2BC6, PCBD2, NSMCE4A, LONRF2, ZC3H12C, MND1, H2BC3, CASP1, GRAP2, TXLNA, CARHSP1, ZBED3, CYFIP1, PEAR1, GDF15, MITD1, TANGO2, CLDN10, SPMIP4, HHEX, SPC24, BCAM, TMBIM1, RAD23A, SKA1, GFUS, WASHC5, C8orf88, H2AC25, PTTG1, CDKN3, RRM2, TBL2, UBA7, TUBG1, EXOC1, HES6, SSRP1, AIFM2, SACK1F, CDC34, NAP1L3, TGM2, DPM2, FGFR3, PHOSPHO1, UBE2O, MED21, SLC1A5, NFXL1

Column: pone.0126555.s012.xlsx-Hoja1-Unnamed_2
Genes (187): SNX24, RAD23A, HK1, NFXL1, IARS1, EML3, RPL31, PXYLP1, RIN2, RAB6B, PCK2, SPMIP4, DNAJA2, MKI67, SPC24, TCEAL1, GFUS, CBFB, PEAR1, SLC30A10, TRH, AARS1, HAGH, TMBIM1, SLC1A4, GRB10, TBL2, AURKA, TPX2, CRB1, ABHD5, CRTAP, CLIC4, UBXN6, GDF15, TMEM263, ZC3H12C, CDC16, AEN, HGSNAT, TMEM86B, AQP1, UBAC1, SOAT1, ATP8A1, PRKD3, SKA1, EXOC1, SLC11A2, ELOF1, MITD1, KLHL36, BCAM, HTRA2, RUNDC3A, TCEAL4, TUBG1, FGFR3, CREB1, RHD, SLC25A37, CASP1, SLC1A5, VARS2, UBA7, GJA1, MED21, CCDC167, HECTD3, ABCG2, ZDHHC6, MYH10, PSMB8, PHOSPHO1, TOP2B, UFSP2, NAP1L3, MTHFD2, AKAP19, MND1, GRAP2, HHEX, STING1, CTTN, ARG2, NACC2, VILL, PBK, GUK1, NEK2, MRPS9, HINT2, TFEC, GATA1, PCCB, UBE2O, KIF4A, LONRF2, CARHSP1, ERFE, PGF, MED25, RND3, TTI1, MS4A6A, GLUD1, GOT1, SLC16A1, CAPRIN2, CDC34, ZBED3, TGM2, RIPK4, CD1D, WNK1, BEX3, SLC5A10, ASNS, BRCA1, SAP30L, MARCHF3, ARMH1, GKN2, ALAD, RPS6KB2, SSRP1, AIFM2, ATG4A, RRM2, ZNF362, KIF26A, SFXN3, SACK1F, TANGO2, TCEAL3, BIRC5, CCNB1, CCNE1, PTTG1, CKAP5, RHBDD1, PLEK2, CDKN3, RILP, DPM2, PKDCC, WASHC5, FKBPL, ADO, KNSTRN, RNASE3, PLPP4, NR1H2, CA2, RRM1, ACHE, MAGEF1, BACE2, NSMCE2, H1-2, TCEAL8, XPO7, CCNA2, HBQ1, SSR4, PLAGL1, CENPE, RECQL, H2AC25, ATP6V1D, SLC2A1, PCBD2, OPTN, HES6, NCS1, RAB34, TXLNA, CTNNA1, ASGR2, CLDN10, KMT5A, SNX22, VBP1, NXPE3, CHAC1, NSMCE4A, PPP2R5B

Column: pone.0126555.s009.xlsx-Hoja1-Unnamed_1
Caption: 128 genes were up-regulated in RARS patients while 64 were down-regulated (S2 Fig and **S5 Table**)  Over-expressed and under-expressed genes in RARS patients respect to the RCUD group.(XLSX)  Click here for additional data file
Genes (188): CDK1, RCCD1, MYH10, CERK, CAPN2, GINS1, SGSM2, IARS1, KNSTRN, L3MBTL3, XPOT, CASP4, LRR1, CYBRD1, TSPAN17, CREB3L2, EPRS1, GOT1, TFRC, CKS1B, NPHP3, SYBU, CDH1, SAT2, UBE2T, UBAC1, LYL1, SGPL1, SLC25A38, SERAC1, PLPP4, REPS1, PCBD2, RNF135, ARG2, KIF13B, SSRP1, TIGAR, DNAAF5, FKBP11, APOO, CDCA3, CKS2, PEA15, GORAB, BEX5, ST6GALNAC4, HOOK1, SMC6, NMU, SLC43A1, PPP1R16B, STEAP3, SMC2, EXOC5, EAPP, MNT, CLC, MRPS9, CARD19, ATP7B, TMEM14C, TCEAL4, POMGNT2, CDC20, PCCB, TOP2A, CCNF, KIF18A, UROD, UROS, IFRD2, MCM10, RHAG, IFFO2, S100A10, HSPD1, ERFE, POGK, RNASEH2A, BOLA3, GOLGB1, ALAD, IL40, PSMD14, CLEC2B, PAM, ACAT1, CAPRIN2, FAM91A1, SDR39U1, AURKA, GBGT1, NCS1, RUNX3, PFKM, ODC1, MND1, NCEH1, UPRT, MZT1, ISOC2, FNBP1, HES6, DCAF12, RFTN1, CHST7, TRAP1, STX2, FHL2, APEH, HLTF, STAT4, IFNGR1, VPS4B, CPOX, RABAC1, ARHGEF40, POMT1, RHBDD1, KEAP1, GFUS, TXNL1, GATA1, OIP5, RAB6B, KCNH2, TGM2, GDF15, LPXN, NFKBIE, TPX2, ZNF700, TANGO2, SLC26A11, GARS1, RELCH, KIF26A, KIF4A, SLC48A1, CDCA2, CLSTN1, AMMECR1, AP2B1, MINPP1, HSP90AA1, TRAF5, HEBP1, AARS1, PIR, SPMIP4, NARF, SETD7, BLVRB, RHOQ, NCAPD3, RFESD, PBK, THSD1, ZNF275, ASNS, KLF1, CCNA2, SEC14L4, PCK2, CYLD, FBXL12, NMNAT3, RBBP8, CCNB1, DTD1, PIP5K1B, CLEC2D, ECT2, SLIRP, PPOX, VBP1, NFIA, MS4A7, THBS4, ABCB10, AMIGO2, EPDR1, TEX30, SP140L, PPAT, TTLL12, TPP2

Column: pone.0126555.s009.xlsx-Hoja1-Unnamed_2
Genes (178): UPRT, HEBP1, TMEM14C, HOOK1, TEX30, L3MBTL3, DNAAF5, BEX5, ST6GALNAC4, MCM10, KEAP1, SLC26A11, THSD1, NFKBIE, PSMD14, EAPP, RFTN1, KIF13B, TANGO2, EPDR1, ODC1, MND1, LRR1, GORAB, HARS2, AMMECR1, CAPRIN2, PEA15, KLF1, PLPP4, CDCA2, PIR, CYLD, PAM, HMBS, IFNGR1, NFIA, NCAPD3, APOO, CLEC2B, TPX2, TXNL1, CKS1B, PIP5K1B, CYBRD1, SETD7, HES6, LPXN, UROS, NCS1, CLEC2D, SSRP1, STAT4, CCNB1, CARD19, SDR39U1, GOT1, EPRS1, BOLA3, CASP4, BLVRB, ALAD, GATA1, CAPN2, KIF4A, FBXL12, RFESD, PBK, STEAP3, TPP2, POMT1, IFRD2, REPS1, EXOC5, IARS1, PPOX, TSPAN17, ACAD11, POMGNT2, CDCA3, UROD, PCK2, STX2, RAB6B, SGSM2, KIF26A, THBS4, KCNH2, CERK, TGM2, S100A10, MNT, APEH, RCCD1, ATP7B, CCNA2, VPS4B, SLIRP, PCCB, TRAF5, TIGAR, POGK, PPAT, FKBP11, ISOC2, TFRC, CREB3L2, ACAT1, SERAC1, PI4KA, SMC6, GFUS, HLTF, TTLL12, KIF18A, AARS1, RHOQ, OIP5, AMIGO2, MINPP1, DCAF12, ECT2, RUNX3, KNSTRN, ZNF275, PFKM, NMU, CKS2, RBBP8, UBAC1, LYL1, CPOX, NME4, ZNF700, MRPS9, XPOT, AURKA, UBE2T, GINS1, ASNS, NCEH1, RNF135, SGPL1, FNBP1, MS4A7, PPP1R16B, HSPD1, RABAC1, RELCH, CDC20, TRAP1, RNASEH2A, CLC, GDF15, TCEAL4, SMC2, SEC14L4, CDH1, ARG2, GOLGB1, SLC43A1, NMNAT3, CLSTN1, FAM91A1, MYH10, AP2B1, RHBDD1, CCNF, NARF, GBGT1, RHAG, VBP1, SPMIP4, FHL2, SLC25A38, PCBD2, CHST7, ABCB10

Column: pone.0126555.s008.xlsx-Hoja1-Unnamed_1
Caption: 445 genes were over and under-expressed, respectively, in the RARS samples (S1 Fig and **S4 Table**)  Over-expressed and under-expressed genes in RARS patients respect to the control group.(XLSX)  Click here for additional data file
Genes (1111): CPT2, RHCE, PNPO, DUSP1, SLC25A20, HIKESHI, PLA2G12A, TCEAL3, TSFM, AGGF1, ARMH1, NADK2, NPM1, RASSF4, CBR4, P2RX5, STX2, ATG14, LCOR, LPIN1, CHAC1, CSTF3, TFDP1, SLC25A36, SLC22A16, LYL1, GBGT1, TRABD2A, MRPS31, SAC3D1, IMPDH2, RMDN3, MELK, MRPS33, PPID, PSMG3, PLRG1, LIAS, FAM53C, ANK1, TNFSF13, SEPTIN8, GSE1, PDCD2L, IREB2, GCLC, PFKM, AHNAK, SGO2, DHTKD1, ABCC4, PMP22, BOLA1, CCT6A, LAGE3, PIK3C2B, POLD2, RBBP4, GBP2, CLIC4, PELI2, SPC24, NEDD4L, GYPC, CDC25C, LCK, IFRD1, MTX2, TCIRG1, DGKD, MRPL35, TAOK3, PPP1R16B, ORC3, UCK2, AIRIM, DHRS7B, DEF6, NUP37, ZCCHC8, ZKSCAN1, SLC25A38, MAN2B1, TF, ASF1A, TANGO2, NOC3L, HBQ1, LXN, MARK4, MED21, SPON2, NCAPG2, DTX3L, GAL, SGSM2, MND1, GCAT, ARPC5, HOXB2, B3GNT2, HES6, METTL13, YARS1, C7, BAZ2B, BYSL, KLHL12, TCF7, ZNRF2, RAB8B, IKBIP, MCM10, CX3CR1, CYBRD1, RILPL2, IDI1, NMU, ZWINT, C17orf58, SRRD, CDC20, RPA1, POU2AF1, POT1, NDUFV3, TRAP1, RIMOC1, DNAJC6, PLEKHA1, MSH2, MLEC, BTN2A1, JUP, MTFR1, CTPS1, SLC6A19, ABCC5, BOLA3, TPK1, PRKAR1A, MZT1, OXSM, MAD2L1, EPRS1, CSGALNACT1, DDX60, ETFA, TUFM, PSMB5, CD36, SLC2A6, FARSA, EIF2S1, NDFIP1, THAP1, TUBB4B, PAG1, MBNL2, SNX8, PKDCC, GEN1, MTLN, KCNH2, SUPT20H, C5orf15, TCF4, STARD7, BCL11B, CD52, TPGS2, CTSH, NAAA, SLC25A28, APOOL, SLC2A5, SF3B3, ACO1, NDEL1, ASH2L, PRG3, DSE, PPIL1, SKA3, HAGH, PNKP, ADAR, RAB32, RFESD, COA7, ADAMTS3, PCID2, POLE2, ZNF600, CCDC51, MRPL52, HDAC4, SEMA4A, ZNF593, FBXO8, VAMP2, TMSB10, RHBDD1, H3-3B, MRPS9, FBXO32, NIBAN1, ATF7IP, DCTN4, SEPTIN6, GAB1, MRPL18, RASA2, RANBP1, CFAP68, ACSBG1, JPT2, BIRC6, DNAAF5, HMGN5, CDCA3, TIAM1, ZNF148, ST8SIA4, PTPRE, ZNF770, SIMC1, SELPLG, HIGD1A, FKBP11, NUSAP1, PCSK5, ITGB2, HIBADH, TAF12, CCT4, METTL5, ATIC, RABAC1, USP34, MYC, TCFL5, IGFBP3, FAH, HNRNPA0, IER2, STOML2, ABCB10, DYNLT3, FARSB, NR2C2, SPRY1, ECI2, COPS5, POP7, SLC25A29, DEPDC1, TMEM205, CHIT1, TP53, CD8A, THG1L, HSD3B7, ATP1B2, ARMC1, PPP2R5A, SAAL1, SLCO4C1, FYN, ZAP70, SYBU, ANKFY1, DDX60L, CKAP5, UROS, NUTF2, FBXO38, TLR8, COQ9, WDR43, CNPY3, SUOX, BIN1, CYBC1, BLVRB, MED7, AURKA, SLC2A1, MRPL50, CAPRIN2, SFR1, SLC25A37, UQCC4, UBFD1, PCYOX1L, POLR2H, CITED2, PPOX, OXR1, AMIGO2, RIN2, ARL1, SLC5A3, LGALS1, NDST2, SACS, PTTG1, CLSTN1, RRM2, CETN3, DHRS13, CCR7, CAPN2, GGCT, IFNAR1, SIRAL1, HIRIP3, NTAN1, ERGIC2, MRPL39, UBE2J1, CXCL6, BRD8, KLHDC8B, SP140L, FCHO2, EMC9, SLC26A2, GOLPH3, PARPBP, NEMP1, CKS2, FDXR, DDB2, MRPL14, EIF1, SLC68A1, MRPS26, PMAIP1, C11orf96, FASTKD3, TFRC, ACP3, TCN1, GNPDA2, MCUB, CES2, SSR2, FAR2, LRRFIP1, ANKRD9, CCT7, ACAT1, ASPHD2, SLC7A1, CENPM, BUB1, CHEK1, SLC35A5, EEF1AKMT1, CD33, CSTF2T, PLSCR3, MCUR1, PBK, RTCB, WSB2, B3GALNT1, DNAJB1, ELOVL1, FEM1C, NCEH1, FBXO22, SRM, UBE2D1, TYROBP, NADSYN1, ADGRE5, MOAP1, BTBD7, CREBRF, SARS1, SDSL, B3GALT6, BAG2, UBAC1, AP2B1, CHAC2, IFI16, HNRNPAB, LGALS2, PDP1, NFE2, SIGMAR1, TMEM14C, ITGAE, MRPL42, TTC33, IFRD2, RPF2, MICAL1, ZW10, TAF4B, PA2G4, PGGHG, IER5, PSMG1, EIF2B3, CLCN3, TYW2, VSIR, PRXL2B, LRRC75A, CCDC12, KLHL8, PCBD2, MTMR2, SEPHS1, RFTN1, RCL1, ABCG2, CDK4, TARS1, CCT2, VPS72, TRAT1, BCAS2, NFIA, ALDH1A3, ERO1A, BNIP2, RFK, RPRD1A, DEPDC1B, GTF2H1, AIFM1, OSTM1, TBCCD1, NARS1, RHOQ, SLC1A5, CARD11, PIGA, GOLGA8A, ZC3H7A, CSNK2A2, GEMIN5, NSMCE2, MCMBP, NDUFS4, RFXAP, HDDC3, SLIRP, FXYD5, NPHP3, COPS2, SGSH, POLR1G, MRPL28, TAL1, PIM2, IKZF5, CCNB1, SPRY2, MAP4K1, POLD3, RUNX3, PUDP, UTP15, DRAM2, TRA2A, RCCD1, SEC23B, PYCR2, UBE2T, NUDT6, MLF1, TPM1, SERPINB6, RPP40, STAT4, TM9SF1, REXO2, RFC3, SLA, HSPH1, CHCHD3, BET1, UIMC1, VRK2, ZNF521, NKTR, IFI44L, PRDM1, NME1-NME2, SETD7, UQCC6, CEPT1, ATP6V0E1, SAMTOR, ADO, UBE2C, ANKS1A, ST6GALNAC6, NDUFS2, NUDT19, CTNNA1, MRPS2, CD86, CTCF, SREK1IP1, TPX2, TMEM243, PHF20, APOO, S1PR1, TBXAS1, KIF15, RAP2C, CCNK, CLK3, MRPL37, C5orf34, OAT, STMN1, CDH1, MCM4, VTI1B, UROD, CDCA8, BRCC3, FXN, VPS36, SGTB, RETREG1, SSRP1, MYH10, SLC37A4, NRROS, PRKCH, DNMBP, ATF3, UBE2V2, HSP90AA1, GNG7, MPHOSPH9, LATS2, SHMT2, HLTF, CAPG, CLEC4D, CD247, AIDA, CARS1, CCNB2, ICAM4, DUSP10, UFSP2, TTC39C, HACD3, ACOT13, LEPR, LONRF1, CSAD, GAS7, DKC1, PLSCR4, KIFAP3, RAB23, MARS1, ERFE, GINM1, CDC26, FNBP1, SLC39A4, CYP4F2, SLC7A7, PRMT5, GINS2, SPTSSA, RNF187, SLC38A1, ORC5, HSPD1, TDRD9, TIMM44, AGL, ARG2, SMCO4, NSD2, ZNF438, TNPO3, CARD6, DPH3, GART, FAM111A, UBTD2, TUBG1, SLC36A4, FERRY3, EFCAB14, PPP1R15A, PRIM1, DENND1C, TGM2, CD3D, UNC50, NAA50, TC2N, TPP2, TCF3, DYRK2, DUSP5, EPC1, IL7R, LZTFL1, ZFP36, NEK2, BIRC5, SOD1, GARS1, CIDEC, PLPP4, HMMR, TRAF5, IGF2BP2, IFT20, SMARCD3, TIMMDC1, NUF2, GEMIN2, SOCS3, PRDX1, PARVG, SIGIRR, BCS1L, DCXR, MTMR6, HPF1, IP6K2, VPS8, PPM1B, MGRN1, DDIT3, DONSON, SLC25A15, GIMAP6, MIX23, MORC3, SH3TC2, ALDOC, IL10RA, KIF13A, TBPL1, ATR, CLCN4, GEMIN6, CMAS, WBP1L, VCPKMT, FADS2, SHPRH, GSAP, RAB6B, EVL, ANPEP, SPMIP4, NDUFAF3, TPSAB1, ARHGEF40, TUBGCP4, ST3GAL5, AKAP19, OARD1, FIG4, CLEC7A, PLIN2, THOC1, C1orf198, AHSA1, MTHFD2, RRM1, FHL2, GFUS, SMARCA5, TRMT112, ANKDD1A, GOLPH3L, CTBS, PIGV, BCAM, FANCI, PHLPP1, FAM114A2, CNOT6, RUVBL2, ANKH, POGLUT1, CA8, LARP1, OSER1, NLRP12, EXOSC7, HEBP1, CRTAP, UMPS, BBS12, PAICS, PIP5K1B, FSAF1, CENPV, KIF26A, SLC11A1, PITPNC1, MRPL27, CLEC2D, FOXO1, EMD, COX15, LARP4, DDX1, MNT, NELL2, PSENEN, RAB34, LRRK2, NOP16, SPDL1, IFNG, RASGRP1, ITK, MESD, PPP1R16A, CNOT8, CNKSR3, SNX18, ADD2, RFC5, MNDA, RPUSD3, RFC4, NSRP1, PCK2, ABCB6, UBA7, VDAC3, PTK2, DYNLL1, EXO1, HEBP2, JUND, RUVBL1, WDHD1, RAP2A, SMARCAL1, ASGR2, CD93, SLC22A15, IL12RB1, DNAAF9, HSPA8, CARD8, TMEM106C, SMC4, ATAD2, PPDPF, NXT1, SRSF1, CASP7, HK1, RBMXL1, KIF4A, RACGAP1, PLK2, SOCS2, PPP2CA, RNF125, TSR1, CKAP4, PHC3, FMR1, SAT2, ZNF281, DCUN1D5, CBX5, AHSP, DNM1L, KNSTRN, ATP10D, PLK4, PDCD10, INSIG2, MTMR12, WASHC5, IL6R, ATP5F1B, GLRX3, CDK1, VILL, MCM7, TXN2, BRI3, MAPKAPK3, SPOPL, RUNDC1, RPA2, PLXNB2, GCLM, CRB1, ASTE1, CCP110, ETV6, COCH, FGFBP2, XPO5, CD5, PABPC1L, BAZ1B, POLB, UTP14A, CDK13, NANP, PLK1, WDR12, IARS1, LONP1, HVCN1, CD8B, PLSCR1, CDK11A, BICRAL, RHOB, CLEC16A, GOT1, FCER1G, IFT38, CIP2A, ZNF518A, TMEM14B, CKS1B, C9orf40, FBXL20, GMEB2, DCLRE1B, GFOD1, TRAPPC6B, GOLGB1, GRB10, OIP5, GADD45GIP1, PREX1, POLR3K, GTF2B, SNRNP40, RMND5B, FGFR3, RCAN3, KIAA0586, SACM1L, DICER1, CD27, CCDC88B, ACYP1, RPN2, XAF1, RGS16, EDEM3, ABHD17B, STXBP5, MAOA, SNX24, WDR4, CASP4, KCNE5, TNFRSF25, SACK1F, HSPE1, GDF15, EIF2S2, ISOC2, ZMIZ1, NCS1, MRPL58, DNAJA3, PPAT, PGF, EML3, POLR2I, DPH2, PCCB, ABHD3, C15orf40, SLC11A2, SEPHS2, SERTAD2, YWHAH, RNASEH2A, ZNF789, TEX30, BORA, XRCC4, CCDC34, ASNS, RSRC2, TOP1MT, GATA1, DARS2, MPLKIP, BRPF1, GPRASP1, DENND1B, UBXN8, ECI1, CNN3, XPR1, ATG4A, ACHE, HOMER3, TIMM50, SKA1, VEZF1, PLP2, CDC42BPA, CD3G, PRPF4, S100PBP, NOP56, HTRA2, PLEKHA2, HINT2, CHAMP1, ODC1, CERS2, SYTL4, ADM, PGS1, NUFIP2, HERPUD2, NCAPD3, GRK5, FCMR, GJA1, GALNT7, MANSC1, ZC3H12A, SLC48A1, ERP27, PSMB2, PSME3, YY1AP1, DMXL1, SV2A, TTC17, EPDR1, SAMD9L, DOK2, TMEM86B, ARMC8, TXNL1, NDUFAF4, NLRC4, MSRB1, JARID2, APEX2, INTS14, RMND5A, PCIF1, GCDH, RPA3, PIK3IP1, CA2, MTERF2, AIMP2, AOAH, ARIH1, ZNF513, SLC29A1, SLC16A1, RRAGA, TERF2, LIN54, IPO11, DCP1B, RAB28, PTPN1, GLTP, NAPB, CENPE, FAM3C, GPX7, ZFYVE21, CCNA2, EEIG1, RAP1GAP, SCPEP1, BCL7B, RTP4, IL4R, HSD17B12, CISH, FOSB, CDC6, SESN1, IER3IP1, BAMBI, AKNA, ACKR3, BDP1, PDZD11, HAX1, SLC31A2, BAG1, BACE2, SLC43A1, RHAG, ABCC1, EIF2B2, ATP7B, CCDC167, TOPBP1, GHITM, LCORL, STEAP3, AARS1, STXBP1, ATMIN, KIF18A, TRUB2, ATP6V1G1, EIF2AK1, ALAD, TRIM56, SLFN12, TIMM21, NDUFB6, ZNF518B, ZNF395, RNF166, JUN, SAR1B, CCT3, TRA2B, LEPROTL1, CDKN3, USPL1, ARHGAP45, CEP57, CYLD, GZF1, CYB5A, SMC6, CSTF2, RTL8A, CLIC2, GEMIN4, MOSPD1, WDR76, RELT, H2BC4, DNAJC25, CPOX, HECTD3, PUM3, SPATA13, CASP8, TSC22D2, ARV1, PABIR1, MCM3, IFT57, CRBN, TCF7L2, PNRC1, DIAPH3, ASAH1, ESCO2, NSMCE4A, CCDC69, C3AR1, CXorf65, KEAP1, TNFSF10, HEMK2, IGF1R, REPS2, DLAT, KHDRBS3, DOHH, DGKA, DDA1, DAPP1, UQCC2, PRDX2, MID1IP1, MIPEP, SEPTIN1, KLF1, TFR2, RIPK2, COQ3, MGAT4B, TRMT5, IPCEF1, TSPYL4, TMX2, RNASET2, ZNF256, PRKD3, SORD, NMNAT3, COMMD3

Column: pone.0126555.s008.xlsx-Hoja1-Unnamed_2
Genes (1083): C5orf34, DONSON, RRM2, CSTF2, PCK2, KEAP1, CKAP4, CTBS, NFIA, LONP1, SPON2, SLC11A2, HEBP2, NTAN1, RFC5, CLSTN1, RPUSD3, HOMER3, SPDL1, CHEK1, PLK2, NADSYN1, GART, YY1AP1, BIN1, HIRIP3, MRPL14, ATP5F1B, LGALS2, FEM1C, CYP4F2, MED7, SLC7A1, SIRAL1, ABCC4, RBMXL1, EML3, CARD6, VPS36, MANSC1, PPP1R16A, SLC25A36, BICRAL, RAB34, BCL7B, CCNK, RCCD1, S100PBP, RMND5A, PLXNB2, SEPTIN1, NUF2, PRKDC, EEIG1, DNAJB1, RFXAP, COQ9, RUVBL2, DYNLL1, RAP2A, THAP1, HLTF, ATAD2, DGKD, IFT38, NCEH1, CDK13, EXO1, RTCB, NDUFB6, RAB23, PCIF1, BCAM, GATA1, THG1L, C5orf15, TFR2, SEPHS2, HSPH1, RASGRP1, DAPP1, DPH2, ITGAE, TBCCD1, PIM2, TAF12, HEMK2, UROD, PARVG, TUBG1, SNRNP40, LRRFIP1, PLEKHA2, WDR12, ORC5, UCK2, GCLC, SMC6, NUFIP2, JUND, CCR7, TYW2, NXT1, CDC20, GHITM, PA2G4, DHRS7B, CCDC34, TIMM50, WDR76, CYBRD1, CD3D, IFRD1, SORD, OSER1, ATF7IP, CREBRF, ZNRF2, RUNX3, VCPKMT, RPA1, NOP56, SLC25A37, TRA2B, HAGH, UTP15, ADAR, LARP4, FANCI, DNAAF9, LCORL, HIBADH, PIP5K1B, SACM1L, ACO1, GCLM, TEX30, GGCT, NPM1, LCOR, SLIRP, MRPL18, BIRC6, MYH10, ANKH, RNASEH2A, RNF125, SLC5A3, CCDC69, GPX7, TNFSF10, ABCC1, RNF166, NAAA, NSD2, PARPBP, GOLPH3L, PGF, TAOK3, TMEM243, PRDX2, THOC1, SPMIP4, MAPKAPK3, PLA2G12A, DNAJC6, FGFR3, RPA2, GAB1, BNIP2, CTPS1, FCER1G, SLC38A1, NEMP1, CEP57, SLC25A29, SAC3D1, RHCE, SSR2, TXNL1, PLK1, STARD7, ATIC, CX3CR1, SOD1, FBXO32, ECI2, CRB1, RFK, SRM, STOML2, INSIG2, C3AR1, VPS72, NSMCE2, TANGO2, ZNF770, VTI1B, EPDR1, PPP1R15A, SKA1, ALDH1A3, PIGW, PHC3, CLCN3, PPIL1, CHCHD3, GAS7, TMX2, NEK2, HSPD1, CSTF3, CD3G, PLRG1, PTPRE, CLK3, CLEC4D, PCYOX1L, UBE2V2, ZWINT, TPX2, FAR2, CEPT1, TAL1, SAR1B, IGF1R, MICAL1, ST3GAL5, MNDA, BTN2A1, MRPL50, NARS1, COPS5, PHLPP1, CTSH, SETD7, SLC22A15, SLCO4C1, TRIM56, ATP7B, SLC12A8, DHRS13, GOT1, DPH3, NIBAN1, BDP1, HIKESHI, PPP2CA, TMEM86B, PRKCH, MESD, FDXR, POLR1G, TCF3, LRRC75A, NELL2, FCMR, MRPL58, ARHGAP45, PPID, TUBB4B, CD247, ADO, GFUS, CD33, SACK1F, BIRC5, SNX24, SPOPL, C7, HPF1, VEZF1, DDX1, DUSP5, KCNE5, ATMIN, GIMAP6, KLHDC8B, CASP7, BCS1L, LCK, RASSF4, SLC2A5, POLR2H, CARS1, CA8, TIMM44, PDZD11, H4C5, WBP1L, SUOX, PPAT, CSTF2T, RCL1, HBQ1, TSR1, XPR1, KIF15, PABPC1L, CENPM, SFR1, CENPE, H2AC8, YWHAH, SACS, COX15, AHNAK, PYCR2, PPOX, ZNF518B, TRAP1, RRM1, FBXO8, GOLPH3, ACAD11, CCT3, TPM1, DMXL1, UBA7, AIMP2, HNRNPAB, STEAP3, MTX2, CAPG, ARL1, SLC29A1, CCT6A, OAT, PIGV, EIF2B3, ATP10D, LYL1, MRPS33, CTCF, KNSTRN, IGF2BP2, IER3IP1, WASHC5, CHAC1, CAPN2, SMCO4, ITK, EIF2S2, SHPRH, NSRP1, ATP1B2, ATG4A, DGKA, PAGR1, FAM3C, SEMA4A, CCPG1, NDUFS2, CSGALNACT1, MRPL35, MGAT4B, UBFD1, TF, TBXAS1, PSME3, GFOD1, CLIC2, CDK4, PSMB5, PLSCR3, GLRX3, MORC3, IER2, ARMC1, IFNAR1, PSMG3, ASF1A, RUVBL1, BOLA1, RHAG, SV2A, NOC3L, MAN2B1, IREB2, RAP1GAP, HVCN1, CARD8, GZF1, BACE2, GEMIN6, BBS12, HECTD3, BAMBI, LARP1, NUTF2, MTMR12, CLEC2D, RILPL2, ASAH1, PCSK5, TNFSF13, LONRF1, EIF2B2, PGGHG, CSAD, HMGN5, PELI2, GCDH, NCS1, TMSB10, CETN3, CES2, PLSCR1, MYC, ATF3, XRCC4, B3GALT6, DCTN4, MTERF2, AGGF1, CCDC12, TARS1, RNF187, ATP6V0E1, ZNF395, SIGMAR1, SMARCAL1, RIN2, CDK11A, LGALS1, HIGD1A, GTF2H1, TGM2, USPL1, PRG3, ZNF789, SLC37A4, RBBP4, ABHD3, HMBS, HERPUD2, APOOL, RFC4, TOPBP1, CARD11, PPDPF, DHTKD1, MOAP1, NDFIP1, ASPHD2, ZNF281, POT1, CDKN3, TP53, POGLUT1, OARD1, POLR3K, NANP, MSH2, ANKS1A, ESCO2, RPN2, POLR2I, UBE2C, PTTG2, MLEC, METTL5, GADD45GIP1, DIAPH3, CYB5A, SOCS2, TNPO3, GALNT7, UFSP2, TPP2, SMARCA5, CRBN, DNM1L, GEMIN4, RCAN3, PUM3, DARS2, ARPC5, IKZF5, NMNAT3, MID1IP1, COPS2, GINS2, ALAD, TBPL1, KLHL8, AHSP, MRPS2, FCHO2, MIPEP, ZNF256, NCAPD3, ADAMTS3, CENPV, DEPDC1, BYSL, PAG1, PCCB, RAB28, MCUB, SLC2A1, SLC68A1, ARG2, NUDT19, EIF2S1, ASH2L, COCH, HK1, SLC25A15, CDC42BPA, UNC50, TCFL5, TXN2, PLEKHA1, WDR43, ARMC8, SLC39A4, NDST2, DDB2, RASA2, DENND11, ERP27, GBP2, FXYD5, EDEM3, NDUFAF4, BTBD7, B3GALNT1, TCF7L2, RTL8A, FMR1, GEN1, BRD8, MAOA, CDC6, RAB32, CD52, TAF4B, PCBD2, XAF1, GMEB2, NDUFS4, KCNH2, CHAC2, APEX2, IFNG, MBNL2, PPM1B, LXN, KIAA0586, CRTAP, ABCG2, CCDC167, FARSA, ANPEP, CLEC7A, NPEPL1, AHSA1, HTRA2, KIF26A, GSE1, PMP22, DDX60, PFKM, PHF20, NDEL1, REPS2, SPATA13, SHMT2, DEF6, CCT2, SLC1A5, BAG1, MTHFD2, NDUFV3, ARV1, BLVRB, UBE2D1, ZAP70, TCIRG1, IP6K2, DCLRE1B, CSNK2A2, ETV6, CCDC88B, FXN, PABIR1, FIG4, ST8SIA4, ZNF521, LEPROTL1, SH3TC2, NUDT6, EMC9, MRPS17, CD8B, H4C2, SLA, STAT4, APOO, GEMIN5, TC2N, SRSF1, PDP1, NAPB, DSE, CNPY3, MRPS26, FADS2, FYN, UROS, CIP2A, UBAC1, CKAP5, VDAC3, RRAGA, SYTL4, UTP14A, ANKDD1A, SELPLG, EIF2AK1, ABCB6, RPA3, SREK1IP1, WSB2, NCAPG2, NDUFAF3, ARIH1, UBE2J1, HEBP1, DUSP1, TMEM106C, SESN1, SLC6A19, CD86, YARS1, CITED2, ISOC2, CYBC1, TOP1MT, HMMR, CCNA2, GBGT1, ERO1A, OIP5, CERS2, XPO5, VPS8, TCEAL3, HDAC4, SLC43A1, PGS1, VILL, ZNF600, ANKRD9, ATP6V1G1, MRPL42, C17orf58, ACOT13, BAZ2B, MELK, IMPDH2, MARK4, TCF7, SRRD, TTC17, KIF13A, P2RX5, CBX5, BET1, CKS2, GINM1, SEC23B, PIGA, TERF2, SGSH, ORC3, RNASET2, MCM3, H2AC16, AIFM1, ADD2, LAGE3, DOHH, CD27, KIFAP3, BRPF1, AIRIM, GNPDA2, TLR8, CDC26, MCM10, EPC1, PDCD2L, RACGAP1, METTL13, DYNLT3, LPIN1, TUBGCP4, SLC7A7, CISH, DOK2, ACP3, DICER1, TDRD9, TFRC, FASTKD3, MTMR6, IGFBP3, IL7R, MRPL37, ALDOC, PPP2R5A, MPLKIP, SAMD9L, IER5, OXR1, ANK1, ACHE, SSRP1, PSMB2, CCNB2, MPHOSPH9, ACKR3, ZCCHC8, POLE2, PNRC1, CCT7, GRB10, POLB, PCID2, DDX60L, TRAT1, IFRD2, GNG10, FAM53C, ERGIC2, IPO11, ASGR2, EFCAB14, SLC16A1, MCM4, LATS2, IDI1, RHOQ, MCUR1, EMD, PRXL2B, PSMG1, ELOVL1, UBXN8, PIK3C2B, POP7, RTP4, KIF4A, MRPL27, ABCB10, FOSB, MIX23, RHBDD1, ZC3H7A, DENND1C, ZNF438, CDCA8, EIF1, SGTB, TIMMDC1, NUSAP1, IFT20, CDC25C, CNN3, SUPT20H, CMAS, STXBP5, SLC22A16, PRPF4, NRROS, HINT2, ZMIZ1, LIAS, ZKSCAN1, LEPR, CA2, VSIR, CWC25, AARS1, FBXL20, NAA50, RPP40, NME4, SMARCD3, IFI44L, PRKD3, FKBP11, FAM111A, IL4R, SLC2A6, SLC11A1, CLCN4, PLPP4, RSRC2, RANBP1, MYO15B, ABCC5, TSC22D2, CCNB1, NEDD4L, ETFA, TRAF5, TSPYL4, JARID2, RFTN1, MAGI1, SAAL1, PLP2, SPC24, TSFM, NADK2, ATR, PAICS, MNT, HSD3B7, DYRK2, PRKAR1A, COMMD3, IFT57, PRMT5, PPP1R16B, BORA, RGS16, ACSBG1, BAG2, TPSB2, HSPA8, CHIT1, MILR1, EPRS1, PNKP, SERPINB6, GJA1, CYLD, AGL, SKA3, ATG14, MOSPD1, CPT2, MTMR2, NR2C2, BRCC3, RFC3, POLD2, CXCL6, PNPO, AP2B1, TCF4, UIMC1, CDH1, BCL11B, CASP4, UBE2T, SPRY2, GPRASP1, FAH, CNOT6, TRMT5, MCM7, TNFRSF25, RPF2, AURKA, DDX52, LIN54, INTS14, GAL, CD8A, CCDC51, SGSM2, CAPRIN2, DLAT, PMAIP1, SDSL, HSD17B12, BAZ1B, UMPS, PLIN2, RAB8B, TCN1, ZFP36, TPK1, AIDA, TRUB2, MGRN1, SNX18, SEPHS1, BUB1, DNAAF5, HAX1, PRIM1, TFDP1, DDIT3, EVL, ANKFY1, BCAS2, SLC25A20, MND1, DCP1B, FSAF1, TRAPPC6B, RELT, PRDM1, SIGIRR, MRPL39, GOLGA8A, C9orf40, JUP, EEF1AKMT1, RETREG1, ASNS, ZNF518A, CASP8, PTPN1, CBR4, GTF2B, NME2, FHL2, COQ3, TYROBP, PLK4, SEPTIN6, SNX8, SLFN12, FARSB, TIMM21, PBK, KLHL12, USP34, CDCA3, CTNNA1, MRPS31, FOXO1, AMIGO2, POLD3, FAM114A2, CD5, LZTFL1, SOCS3, HDDC3, NKTR, SEPTIN8, ZC3H12A, TIAM1, MRPS9, WDR4, LYN, NFE2, PSENEN, STMN1, RUNDC1, RABAC1, MED21, SLC25A38, PIK3IP1, CKS1B, LRRK2, GOLGB1, DRAM2, JPT2, H3-3B, SLC35A5, ZFYVE21, PTK2, TMEM14C, SPTSSA, RHOB, SIMC1, NUP37, IL10RA, DNMBP, RAP2C, KHDRBS3, ZNF513, DHFR, ZNF593, MTFR1, MRPL28, RFESD, DCXR, IL6R, PUDP, COA7, OSTM1, TTC33, GDF15, HNRNPA0, SERTAD2, BOLA3, IL12RB1, ABHD17B, DNAJA3, DTX3L, CHAMP1, ST6GALNAC6, UBTD2, NSMCE4A, SPRY1, REXO2, NMU, AOAH, NLRP12, POU2AF1, EXOSC7, CLIC4, ADM, MSRB1, KLF1, WDHD1, SMC4, DCUN1D5, RAB6B, TPGS2, HOXB2, MAD2L1, CD36, DEPDC1B, ZW10, MAP4K1, JUN, CLEC16A, MCMBP, ODC1, DUSP10, RMDN3, VRK2, TM9SF1, KIF18A, RIPK2, SLC31A2, ECI1, TUFM, MRPL52, NLRC4, CNOT8, DKC1, C15orf40, CCT4, STXBP1, ACYP1, ICAM4, FNBP1, DACH1, DDA1, FBXO22, FBXO38, RMND5B, SLC36A4, C1orf198, PDCD10, HSPE1, SLC25A28, PLSCR4, CIDEC, ACAT1, AKNA, UQCC2, IARS1, PRDX1, STX2, GYPC, GRK5, HACD3, SGO2, HES6, SF3B3, GCAT, CFAP68, IFI16, MLF1, ITGB2, ASTE1, PITPNC1, SCPEP1, TMEM205, CPOX, TTC39C

Column: pone.0126555.s013.xlsx-Hoja1-Unnamed_1
Caption: was carried out. An over-expressed gene-signature of 71 genes was identified between both sub-groups (**S9 Table**)  Over-expressed gene-signature from SF3B1 mutated patients respect to non-mutated cases.(XLSX)  Click here for additional data file
Genes (66): KLHDC8B, TMOD1, AK1, PPP1R16A, STEAP3, SELENBP1, NARF, SLC37A4, GPR146, RNF5, DMTN, UROD, PKLR, ABCG2, PKMYT1, TYW5, MPST, PIGQ, CLK3, ZC3H12A, ANKRD28, GDF15, ST6GALNAC4, FUT1, SLC6A8, CARM1, DDIT4L, CARHSP1, LRRC75A, DCAF11, GATA1, RIPOR1, PPP2R5B, ATP5IF1, AMIGO2, ACHE, CLIC2, ADO, PDIK1L, TBC1D8, KCNH2, KEL, PPOX, GUCD1, HARS1, PRR5, TNS1, HECTD3, TGM2, FZD6, LRRC8D, RAD23A, RNF123, PC, ACSL6, SMIM5, ERLEC1, ALAS2, PRPS1, DPM2, POLR2I, ICAM4, NFE2, SLC38A5, EPOR, EPB42

Column: pone.0126555.s013.xlsx-Hoja1-Unnamed_2
Genes (66): ZC3H12A, SLC6A8, PKLR, TNS1, GPR146, ACHE, KCNH2, RNF5, TGM2, SLC37A4, EPOR, DMTN, PKMYT1, ACSL6, GUCD1, DDIT4L, H2AC16, GATA1, AK1, DCAF11, TBC1D8, KLHDC8B, ALAS2, PC, EPB42, CARM1, CLIC2, PPP2R5B, PDIK1L, ST6GALNAC4, KEL, TYW5, LRRC8D, ANKRD28, CARHSP1, PRPS1, ICAM4, HECTD3, RIPOR1, NFE2, MPST, FZD6, LRRC75A, TMOD1, HARS1, PRR5, SELENBP1, ABCG2, UROD, PPP1R16A, PPOX, RAD23A, FUT1, DPM2, PIGQ, RNF123, ADO, POLR2I, SLC38A5, STEAP3, NARF, ERLEC1, CLK3, GDF15, AMIGO2, ATP5IF1

Column: pone.0126555.s010.xlsx-Hoja1-Unnamed_1
Caption: carried out: 39 of the gene targets were related to iron and mitochondrial metabolism (**S6 Table**)  Iron and mitochondrial genes targeted by sequence capture.(XLSX)  Click here for additional data file
Genes (39): HSPD1, ARG2, GCAT, SOD1, ALAD, MRPL41, MRPL27, ABCB6, AIFM1, SLC25A38, MRPL37, ACAT1, ABCB7, FECH, PCCB, HAX1, SLC25A37, MTERF2, TGM2, TIMM50, HTRA2, ALAS2, MRPL18, APOO, SHMT2, MTFR1, CYB5A, CLIC4, MRPL42, UROD, GDF15, PCK2, GART, MRPL35, STOML2, MRPS9, FXN, ALAS1, UROS
